Paper: PMC11875469
Gene lists read by software from the paper's tables and supplementary files (Rummagene). Names were converted to human gene symbols, whatever the organism studied; row order is not kept.

Column: KTIB_A_2347062_SM4759.docx-8-Fold-change
Genes (56): CLDN6, GAPDH, CLDN15, CLDN17, VIM, AQP10, ABCC5, ABCA7, LRP8, CLDN3, CLDN22, SLC16A2, MARVELD2, SLC7A5, ABCA1, ABCC3, ABCC4, CLDN5, TJP3, TF, CLDN1, CLDN9, CLDN11, B2M, CLDN7, CLDN4, CLDN14, CDH1, ABCG2, VWF, MUC20, SLC7A1, SLC16A1, LSR, OCLN, TJP1, KRT8, MFSD2A, KRT19, CTNNB1, CLDN8, ABCC2, SLC2A1, INSR, FN1, LRP1, SLC29A1, CLDN24, MCAM, ABCC1, AQP3, AGER, WWC2, AQP11, JAM3, CLDN16
